Paper: PMC11214046
Gene lists read by software from the paper's tables and supplementary files (Rummagene). Names were converted to human gene symbols, whatever the organism studied; row order is not kept.

Column: pnas.2317945121.sapp1.pdf-2-Unnamed_0
Genes (7): NCOR1, NFATC1, NFE2L2, PHLPP1, RAB11A, RAC1, RICTOR
